Paper: PMC12341707
Gene lists read by software from the paper's tables and supplementary files (Rummagene). Names were converted to human gene symbols, whatever the organism studied; row order is not kept.

Column: mmc1.docx-1-Target
Genes (26): PTGS1, VEGFC, TDP1, PIK3CD, CDK2, MAPK14, GSTP1, MBLAC1, PPARG, CYP2B6, SOD2, PRDX4, NR1I3, HIF1A, GSTA1, NR1I2, GSK3B, DPP4, PTGS2, CYP3A4, NOS1, AR, PRKACA, ESR1, CDK4, ESR2

Column: mmc1.docx-1-Target_1
Genes (26): AKR1B1, EGFR, NCOA2, PPARD, AKT1, F2, MAOB, F7, CDKN1A, NOS1, NCOA1, EIF6, ACHE, PRSS1, CCND1, CHEK1, CCNA2, XDH, CA2, GRIA2, OLR1, BAX, PYGL, PIM1, GABRA1, NCF1

Column: mmc1.docx-1-Target_2
Genes (24): CD40LG, IL6, CCND2, CDK6, CTNNB1, IL1B, NQO1, CASP3, IL4, CASP9, CREB1, DIO1, TOP1, MCL1, TNF, MMP7, TP53, CD36, CDC25C, CASP8, PARP1, CXCL8, TCF7, INSR

Column: mmc1.docx-2-Target
Genes (332): CTNNB1, NOS3, NUP205, IL1B, NUP37, OLR1, TFG, TRIB1, RAB27A, LPL, GAPVD1, CPT1A, NR1H3, NPHS2, CD59, KIRREL1, LRP6, MYO1E, COL4A5, ANXA5, IL6, DGKE, SH2B1, FGA, MB, SLCO1B1, PIK3C2A, ACADM, RXRG, CFH, NR1H2, TLR4, FABP2, GGT1, GSN, MSR1, FAT1, ALG1, GYS2, CRABP2, IGFBP3, SCAP, PLA2G7, SERPINF2, PDE8B, ABCG8, GC, NR3C1, LPA, APOA5, ABCG1, CFHR1, CCR5, GPT, CFHR4, GCG, SCD, MMACHC, EPHX2, FN1, AFP, PC, FADS3, EPO, CD2AP, NPPB, ADRB1, GHR, CDKN2B, GYG1, LMNB2, SLC37A1, ADRB3, ADRB2, CFHR5, LRP1, KANK2, MTRR, F2, SMARCAL1, G6PC3, PON1, SLC37A3, CAT, LIPE, CDH5, CCL5, PLCE1, KSR2, AGL, PDE11A, UCP1, IL2, NEK3, GYS1, LIME1, INSR, LCAT, PAX2, ZMPSTE24, SREBF1, CRP, COL4A3, CETP, APBB1, CD79A, DPH3, NR1H4, NAMPT, SEL1L, PPARD, ACE, FGB, LDLR, CHKA, LIPG, AGER, GLA, PYGL, AKR1B1, AGT, FASN, SELP, TRPC6, NCOA3, SHBG, MGP, ADD1, SOAT2, APOC2, EMP2, CES1, MTHFR, EGF, SOD1, FGF23, MPO, DGAT2, CLU, CPT1B, ABCB1, MTR, PHKA2, DAAM2, NUP93, USF2, LIPC, ANKFY1, CXCL12, MYO5A, HMOX1, MAGI2, RETN, SGPL1, HMGA1, KIRREL2, LEP, LPXN, FAS, F3, INS, PPARA, INF2, MCFD2, NPC1L1, APOC1, ESR2, NOS1AP, CFHR3, TIMP2, BSCL2, AGTR1, LMF1, TTC21B, AKT2, TLR2, PLIN1, SLPI, MMP3, HP, G6PC1, SLC25A13, F5, CD55, CRB2, EDN1, ESR1, CPT2, ADIPOQ, FBP1, HMGCR, MGAM, NPHS1, MMP9, NCOA1, CYP2D6, CCL2, SLC34A2, CXCL8, TXNIP, MTX2, COQ2, PCDH15, PON2, IGF1, HNF1A, SMPD1, PCSK9, KL, RBP4, COG2, CYP3A4, GPIHBP1, GNAS, CELA2A, VLDLR, LMNA, TSFM, CP, SYNPO, CYP7A1, GCKR, LEPR, PNLIP, AVIL, GBE1, PLAT, COQ8B, SLC2A9, OXA1L, ARHGDIA, ABCG5, MYLIP, TTR, FDFT1, CIDEC, F7, FADS1, PRKACA, PLTP, GCK, DCAF17, CX3CR1, APOC3, CAV1, ANGPTL3, ASXL2, TF, DOCK6, ALB, RPL36A-HNRNPH2, AXDND1, ACAT1, SCARB1, PDIA2, ADCY3, IRS1, SELE, NOC3L, NUP85, ALMS1, SLC37A4, PRMT7, VCAM1, THBD, PAGR1, MTTP, ICAM1, LAMB2, DGAT1, ARMC5, USF1, LIPA, APOA2, NUP160, CYP19A1, RXRA, SERPINC1, SLC2A2, CHIT1, C5AR2, IL10, APOA1, ACTN4, SPP1, SREBF2, GAA, WT1, SERPINE1, XDH, LMAN1, SMARCA4, PRKAR1A, RGS2, ABCA1, VWF, CD46, APOL1, C3, ALPP, AGTR2, APOB, LMX1B, ANGPTL8, SLC17A5, NCOA2, PTPRO, NUP107, CBS, CD36, ARHGAP24, CYP27A1, BAAT, APOE, TBC1D8B, ANGPTL4, LRP2, VEGFA, ST3GAL4, NUP133, ANLN, PNPLA2, FABP4, PPARG, TNF, CLCN5, GNB3, TRIM21, APOA4, METTL8, LDLRAP1, SOAT1

Column: mmc1.docx-2-Target_1
Genes (314): IL2RA, BUD13, ZNF227, OSBPL2, ATF6, F10, PECAM1, TPO, LRAT, PPP1R3E, SERPINF1, PYGM, OSBPL10, SLC44A2, BMAL1, PTX3, SLC27A1, HAMP, BBS9, PSRC1, IGF2, SERPINA7, ETFA, IL1A, CCND1, CYP1A1, ITSN2, HAS2, VEGFB, NPC2, EFHC2, APP, MMP14, SERPINA3, PIK3CB, SHOX, CCK, NF1, LTA, HCAR3, XRCC2, MEN1, MME, ZNF155, BMP2, BBS4, MSH3, CD93, SLC10A1, TPRKB, PPBP, G6PD, ORM1, FBXO46, FASLG, AR, ARSL, MC2R, IL17A, ALDH2, CYP21A2, DNM2, IGFBP1, HSP90AA1, IFNA1, TG, CUBN, COX10, CYP2C8, UNC13D, GPD1, CEP290, ERBB2, NFKB1, F9, HAVCR1, SLC2A4, LRP5, PRF1, WRN, ZPR1, PTPN22, APOF, AGPAT2, CPB2, IL1RN, HCAR2, PAPPA, TOMM40, F13A1, P4HB, IL4, PRL, TNS2, PODXL, WNK4, ZNF285, ITSN1, DEFA1, RPS4Y1, CDK20, CYP3A5, UGCG, PTH, ITLN1, GYG2, NPPA, ASS1, MANF, CD40LG, EDNRA, IFNG, ACACA, VTN, AVP, MNDA, SOD2, NR5A2, MSBP2, CFD, CFB, NR1I2, STAT1, CSF2, ACTN1, SERPINA1, CGB3, ACADVL, FMR1, BCHE, KNG1, FABP12, BBS10, COL4A4, TP53RK, PSMB8, CD63, ALOX5, CTNS, ZNF225, NNMT, COQ6, TSPY1, PAK5, CEL, CLASRP, MGAT4C, NECTIN2, FNDC11, CST3, NLRP3, SYNE1, ADA, NPY, ABCB7, APOH, APTX, F11R, TGFBR3, EGFR, HSP90B1, HSPB1, SRY, FGFR4, IL23A, ZNF230, TMED1, CCL3, OSBPL9, GAS6, MYH9, ENPP1, MC4R, HNF4A, LPGAT1, MBL2, STBD1, BBS1, NR0B1, HSD3B7, LSR, SGCB, ACACB, ABCC2, STAP1, PRKAR2B, PRKG1, IL18, ACTN2, ZNF180, FGF21, LAGE3, ADM, ZNF45, BRCA1, KDM6A, GH1, ACAT2, SULT1A3, COL4A1, APC, F8, LYST, ELN, PDSS2, RGS9, SLC12A3, SCARB2, FGL1, TIMP1, IL13, GNMT, PLA2G1B, NEDD4, GHRL, ITGA2, PIK3C2G, WWOX, AMH, SCNN1A, CD40, FABP1, SHOX2, SORT1, GK, HNRNPUL1, USP9X, IL2RB, VDR, RELB, PYGB, ILF3, INSIG1, LAMA2, POMC, HPX, PRKCB, ECHS1, CFTR, WDR73, SHMT2, B2M, SI, STX11, APOBEC1, MMAB, MT-ATP6, FLT1, REN, LIMA1, OSGEP, PRKAA2, STXBP2, TNFRSF11B, TUG1, EMD, ZNF284, PRKAG2, MLPH, GAL, PPP1R3D, CLOCK, DUSP2, ABCB11, BBS7, PPARGC1A, DDIT3, ZNF224, MVK, CCN5, RPS4X, ABHD5, ELOVL5, CEP19, ITGA3, TIMD4, SQSTM1, SIDT2, HSPG2, CLEC4A, ADCYAP1, CDKN2A, GNRH1, GEMIN7, SLC23A2, ACP5, LIPI, ADAMTS13, ZNF234, FOXC2, TNFRSF1A, SORL1, ITGAL, SPINK1, PTEN, SAA1, RNF214, CYP2C9, CAVIN1, IL21, EVL, RUNX2, NOS2, BGLAP, QPCTL, SYMPK, TP53, BBS2, BBS5, SLC8A1, UCP3, CXCL2, CD14, ACP1

Column: mmc1.docx-2-Target_2
Genes (341): ETFB, CCBE1, SMAD9, NAGA, AQP2, NID1, GATA3, TNNI3, IQCB1, C4A, C1QBP, AP3D1, DEGS1, TRIM32, XRCC4, RARA, RPGR, NAGS, JAK1, CFAP418, ITGA4, RGS5, PSMB9, PLA2G6, PTGDS, FECH, NR3C2, PXDN, DCLRE1C, UGT3A1, CALB1, HORMAD2, ZYX, PLVAP, ITGA1, CDC42, UMOD, LAMB1, ASAH1, FCN1, COL8A2, MYO5B, SLC25A15, PRSS1, ATIC, IGFBP2, ZAP70, ITGB3, CYP2J2, PIK3R1, MEFV, RPGRIP1L, VPS33A, ALDH1L1, EMCN, CHGA, GALC, C1S, SPTSSA, HSD11B1, GPC5, ADH1B, TMEM43, DMRT3, CRAT, CYBC1, HPS5, PMM2, NEK9, FTO, NAGLU, ANO1, SLC29A3, DLC1, TNFSF14, NPHP1, FCN2, PCYT1A, GBA1, AGRN, FGF2, RSPO1, PTK2, GUCA2B, BRAF, IFT27, GALE, NR1I3, ARL6, PGR, TCF7L2, PRKCD, ACER3, SPTLC2, ITGA8, SMPDL3B, BLOC1S6, PRKAA1, FLII, RAI1, FOS, PLA2R1, MYCN, CELF4, FCN3, AMPD1, NFIB, MCM10, GZMB, SYP, LAMA5, SERPING1, IFT172, FUS, ASL, KIF3A, NEXMIF, ADH5, MNX1, CD80, MASP1, IQGAP1, PRKX, KLK3, ZFPM2, AKR1A1, KISS1R, NSMCE2, FUCA1, C4B, MAF, SLC35A2, MTAP, KCNN4, SYNE2, KANK1, CFHR2, PANK2, MKKS, CERS3, APCS, CHD7, SPRED1, PMP22, CTLA4, GPX3, CPE, POLD1, MMP1, GIPR, PLAGL1, SNX25, AS3MT, BAD, GATA4, ITGAM, AVPR2, GGA3, DPP4, MKS1, CDK5, C2, PLAG1, XIAP, RASA1, TRPV5, DEF6, ALDH3A2, FHL2, SSTR1, CPT1C, BAZ1A, SLC25A12, TRPV6, TBX18, RAG2, CHST14, A4GALT, ATF3, SLC6A4, CD34, DPAGT1, KANK4, VTI1B, SOX9, CEBPA, GUSB, CFI, NAB2, WDR4, AGXT, PHKB, COLEC11, CMIP, HCRT, TRIM8, C5AR1, RARG, M6PR, PSMB4, WDPCP, EWSR1, ZNFX1, MARS1, MAP3K1, COASY, LMNB1, INVS, C1R, CR1, ADH1C, LIG4, GIP, SLC4A5, PLD3, STAT4, ATP2B1, AGFG1, CDK4, SMARCA1, PLD5, PUS3, ETFDH, PSMB10, ST6GALNAC1, LYZ, IL7R, ADH1A, SH2D1A, BBS12, PIGA, AMBP, ORMDL3, C3AR1, MAP1A, TMLHE, PIGT, SNAP29, PF4, MTMR3, HADHA, AGA, HAVCR2, NPC1, ZNF592, AVPR1A, ACSM3, SRI, DHX37, AVPR1B, PON3, FA2H, MPV17, MLANA, AQP3, CFP, PRKACB, YARS1, ZNF202, DES, KDSR, IFIH1, HMGA2, VAMP7, PCCA, LPP, NCAM1, JAG1, NPNT, FHL1, B4GALNT1, ATP13A2, NR5A1, HLTF, MDM2, POLR3A, MUS81, TAGLN, LAMP2, BBIP1, IRAK1, KIT, MBOAT2, IL2RG, CASP10, CALD1, ABCB4, PLCG1, DGKK, MASP2, LAMP1, AP3B1, CREB3L3, PIGH, GALNT4, FOXP3, LZTFL1, TTC8, COL8A1, RAG1, TGFB1, SLC13A1, TTPA, WDR45, OPRK1, RAPGEF1, PRKACG, RBMS1, SOX18, FARSA, TLN1, EZR, ACBD3, SCAPER, HSPD1, SLC7A7, SLC25A22, PRKAR1B, CYP2E1, SDCCAG8, A2M, IQSEC2, DEAF1, SLC22A5, SLC25A20, SMARCA2, ASPA, PSAP, HADHB, IFNB1, AKR1D1, AP2M1, COL4A6, C5, IFT74, POC1B, CPS1, SPTLC1, AEBP1, PHKG2, PLD4

Column: mmc1.docx-2-Target_3
Genes (329): CCDC92, MYO1F, APLN, SLC6A2, ZRANB3, AHDC1, THPO, COL20A1, PLAU, PPP3CA, NOS1, BTG1, IGF2R, LOX, TAP1, PTGS2, GJA1, GATA2, GABPB1, COL3A1, CALCA, NFE2L2, UCP2, ROCK1, SLC25A37, CKM, CXCL16, PRDX2, TPST2, IL7, PACRG, CYBA, PLD2, FAP, CASR, NPB, CCL20, PROP1, COL14A1, UGT1A1, SCN5A, LRP8, VCF2, FGF19, SULF2, VSIG4, ENG, SIRT6, AGBL3, EIF2AK3, PLCD1, PDGFA, ASIP, PGD, MVB12A, HLA-B, CYP11B2, TPST1, SELENOO, SLC5A1, AHSP, TRHR, BLOC1S3, QKI, ICAM3, IL5, ERP29, CCL4, APOM, MEF2A, MYD88, CD2, GPX1, SST, CORIN, GNAI2, MAP2K1, CNR1, CREBBP, FURIN, MAPK14, ERN1, PIK3CG, NFKBIA, CYP2C19, ITGB2, ADAMTS7, MYC, RHO, BAX, FMO3, MAPK10, PKD1, BLOC1S1, COX5A, CSN1S1, PRSS3, AHR, NFAT5, HPSE, MSBP1, MSMO1, CRABP1, RHOD, CDK1, GABPA, XKR6, WNT3A, LEPROT, PSEN1, NFATC1, PROX1, RGN, SYTL2, CROCC, ACLY, PSEN2, PLA2G10, PRCP, AOC3, HIF1A, ARNT, SLC2A1, DOCK7, LPAR1, CERS4, RHOA, AKT1, CLCNKB, LIMK1, ERCC1, SERPINA6, ZGLP1, MAP3K5, TTF2, ACSL4, MYBPH, MALRD1, HTR2A, KRIT1, TXNDC5, MMP7, ELP1, MSX2, SMAD2, HPCAL1, IL37, PDE4D, AGBL1, TNNT2, KLF4, UBL5, RADX, AKAP10, PRKN, LIPH, HUWE1, HDAC9, MAPK7, USP7, CENPO, KCTD10, PPIG, MMP11, DUS3L, CASP9, MTOR, ABCG2, KRABD4, FKBP1A, PLCG2, URB2, ACSL3, NISCH, IL6R, ABCC1, CDH2, EIF2AK4, GJA4, RBM4, JAK2, NR0B2, PTGIS, HBA1, SMG5, SPARC, TIPIN, CSF1, TFPI, PLA2G12B, CA10, CCR2, NEDD4L, PROCR, KLF2, NOX4, SYTL3, MAPK8, CASP8, S100A8, HTR2C, TFAP2A, SOCS3, GANAB, OSBP, GCGR, AGBL2, CFAP44, TNFSF11, CHRM3, KLF6, PCK2, ATL1, CABIN1, GPAM, CALM1, MKNK1, XRCC3, CCR6, CREB1, MMP2, FADD, IGF1R, CEP295, SLC52A3, MMP8, FOXO3, THRB, GSR, PTGS1, SELPLG, NCF2, BRCA2, ABCC8, SIRT1, LCN2, SERTAD2, GSK3B, KCNJ5, ATF4, PLG, DNMT1, ZBTB16, SELL, ASTN1, PKD2, PDE5A, IFT80, PTK2B, ABCA5, ZNF697, TPH2, PDX1, P2RY1, AGBL4, XRCC1, LIF, LPIN1, GALNT2, LIFR, RILPL2, ALOX12, LHFPL6, WNK1, HLA-DRB1, LILRB5, RELA, CYP11A1, STAR, BIRC5, GLUD1, F2RL1, HSPA5, GULP1, P2RY2, CHUK, TRH, MAPT, CD44, DNM1L, RXRB, MTBP, SPRING1, GFER, ASGR2, KCNJ11, GLP1R, SLC6A3, CASP3, C19orf12, MMRN1, PLIN2, UTP4, CIITA, DDAH2, MYO5C, TXNRD2, GYPE, CSF3, PIK3CA, BDNF, IL6ST, FOXO1, S1PR4, DEFA3, THRA, URB1, BCL2, POU1F1, SLC4A1, IRS2, RBMS2, MARK4, JAK3, STK11, ACHE, PLA2G2A, CAST, HLA-G, CX3CL1, MRPL13, PDGFB, TRIP6, RARRES2, SHC1, GP1BA, TC2N, LTF, SLC25A2

Column: mmc1.docx-2-Target_4
Genes (302): PAOX, NOD2, TOX3, SLC22A7, SLC10A2, SLC16A3, ARHGAP18, TNFRSF12A, AKAP12, GNAI1, FAM13A, SLC22A11, COL4A2, FSD1L, QPRT, TPR, SIRT3, CD68, SLCO1B3, FAM3A, THSD7A, ANPEP, SLCO2B1, SLC40A1, CLEC12A, AKR1B10, MUC16, CYP2B6, DNAJB11, ARSA, PLAUR, ART3, PLEK, KIAA1328, SLC4A7, TM4SF1, HELLS, C1QTNF3, RNASE3, EBI3, POLDIP2, SLC2A5, RPSA, CCN3, ARCN1, GGTLC3, GALP, PSMB5, DHX40, NEIL1, CCL27, ADIPOR1, OGN, KLRK1, LPL, FCGR3A, IL38, EPHB2, LAD1, ALOX5AP, WDHD1, LACTB, GPD1L, REG1A, JPH3, SLC5A4, SAV1, FCGR3B, HFE, NIN, USF1, CNBP, MFAP1, RAB28, CGA, FADS2, CCN2, ESRRA, VMA12, APRT, CRK, SLC5A8, NR4A1, EHMT1, IL1R2, MYDGF, CRYGD, ESYT3, CDSN, RAF1, PLB1, ELF3, KDM4B, ID2, CRIPTO3, NDUFS4, ACADSB, SLC13A5, STMN1, CD1C, TACR1, NFATC3, CHPT1, IGFALS, FHOD3, BLZF1, INPP5F, TFEB, E2F1, IL17D, SLC16A1, MT1B, DVL2, KDM3A, LTB4R, FFAR4, KLB, CYBB, MAOA, XPR1, ATP5F1B, TFPI2, AHSA1, TRAF2, SMARCD1, MYLK, CALM2, VMA22, DUSP10, GREB1, STT3B, GPR162, CDC73, GFPT1, HDAC2, RBM8A, SERPINB2, DNAJB9, MAP3K14, CRTC2, RNF19A, HMBS, PROC, SLC22A8, SLC22A6, MID1IP1, NAT10, OTUB1, GRAP2, ATRNL1, DISC1, MRGPRX1, LOC102724197, REG3A, PCSK7, IL27, CD38, IRX3, SMOX, CDH13, DYM, CDKN3, HBEGF, PDLIM3, CLDN16, ATAD1, IRF6, HYOU1, CHDH, AQP7, CD177, CEACAM3, PDE3B, PPP3R1, HAT1, MFSD2A, ESM1, ZHX2, PPP3CB, KLRC4-KLRK1, PHACTR1, TGM2, GLRX, NEU1, PIK3CD, BMP6, CLDN5, TNFRSF25, TIFA, TREM1, GOLGA6A, KIDINS220, ZDHHC24, TRADD, ZFYVE19, NINJ2, YWHAZ, SFRP4, HDAC4, MAOB, CALM3, SLC25A40, SLC5A2, LGALS3, LYVE1, PDSS1, MAP4K5, FAM20C, SLC27A4, GANC, AIMP2, IL12A, RAPGEF5, IGFBP5, EDA, APLP2, DLK1, LAMA1, SLC35G5, TPGS2, RECK, CFLAR, CAD, FOXO6, EIF2S1, FSD1, TRAF6, MAPK1, GHRH, CMTM5, AMY2A, PPP3CC, PADI4, PTPN3, CENPI, HSPA4, PAEP, ABHD2, ADIPOR2, NFATC2, DLD, WWP2, KYAT1, NT5E, MICU1, PLXNA1, ASRGL1, LRP4, RPL10, SEMA6A, CELA3B, CCR7, EIF4G2, OSM, ZNF860, NFATC4, IFI27, MVP, L2HGDH, CASP1, FSCN1, ACSL5, PLK4, CD1B, RAB8A, TXN, SLCO1A2, NKX3-2, FNDC4, LATS1, RCBTB1, SAA4, CMTM8, TLR6, FGFR1, ADAMTS5, SOS2, DMAC2L, PRKAB1, CDKL1, CDCP1, DECR1, PNPLA3, PPARGC1B, FAM3B, HELZ2, CNTF, MLXIPL, TNFSF12, SDC2, BCL2A1, GLB1, FZD4, SERPIND1, TM6SF2, NUCB2, NANOS3, CXCL5, SDC1, G6PC1, PTPRA, FNDC5
